Paper: PMC12904796
Source: Rummagene, which extracts columns of genes from supplementary tables. Genes are given as human symbols even where the study used another organism, and not in the table's order.

Column: 41556_2025_1853_MOESM4_ESM.xlsx-Supplementary_Table_2-Supplementary_table_2_Gene_sets_used_for_GSEA_analysis
Genes (44): PEAR1 C3 C2 JMJD6 TYROBP TYRO3 SPG11 ANXA1 RAC1 CD36 C4A TGM2 MERTK MFGE8 FCN3 ADGRB1 BECN1 HMGB1 CCR2 FCN2 XKR7 ABCA7 AXL XKR6 NR1H3 FCN1 SCARB1 CD300LF TREM2 LRP1 ITGAV MARCO TREX1 MEGF10 CCL2 ITGB3 XKR4 ALOX15 TIMD4 RARA XKR8 C4B THBS1 GAS6

Column: 41556_2025_1853_MOESM4_ESM.xlsx-Supplementary_Table_2-Unnamed_1
Genes (33): CCND2 TSPAN12 TFAP4 SIM2 IVNS1ABP HSD17B2 GBX2 A2M MMP3 BACE1 ABCA8 HBG1 ALDH3A2 SNCA GMFG USF2 PSTPIP2 VAMP8 ZMAT3 RAPGEF4 C7 APLP1 NRG1 HBG2 WFDC1 CCDC85B LCAT CDKN1A COX7A1 SLC4A4 CLIP1 ADAMTS5 GABBR2

Column: 41556_2025_1853_MOESM4_ESM.xlsx-Supplementary_Table_2-Unnamed_2
Genes (28): LGMN LAMP2 NEU1 HPSE SNRNP70 PLD3 SPACA7 IDUA FASLG SCARB2 HEXA GBA1 PDGFRB NEU4 PLBD2 HGSNAT HEXB MAN2B1 CUBN NAGLU EPDR1 GUSB ACP2 NSG2 NSG1 SGSH HSPA8 IDS

Column: 41556_2025_1853_MOESM4_ESM.xlsx-Supplementary_Table_2-Unnamed_3
Genes (53): VMP1 UVRAG TMEM74 ATP6AP2 RUBCNL RAB30 WDFY3 TM9SF1 PRKD1 CHMP1A ATG16L1 RPN2 GABARAP GABARAPL2 WIPI1 GABARAPL1 RAB2A ATG9A ATG12 CHMP4B CHMP1B RAB39B MAP1LC3A LAMP2 IRGM TECPR1 CHMP5 CHMP6 MCOLN3 ATG14 ATP13A2 SNAP29 JMY STING1 TEX264 SH3GLB1 LAMP1 ULK1 ENTPD4 CHMP3 RB1CC1 ATG4B CALCOCO2 WDR81 RAB2B CHMP4C CHMP2A STX17 RAB24 TMEM150B CHMP7 CHMP2B MAP1LC3B

Column: 41556_2025_1853_MOESM4_ESM.xlsx-Supplementary_Table_2-Unnamed_4
Genes (538): PIP4P2 LARS1 HYAL1 PIK3C3 SNRNP70 TNFAIP3 NAAA SPAAR SPACA7 STX7 TLR8 TMBIM1 GRN TMEM175 TIAL1 PLA2G15 PLBD2 IFITM1 DOC2A SPNS1 TASL MCOLN3 KICS2 ANK3 RNF19B SNX2 PLEKHM2 UBXN6 LAMTOR3 CALCRL MGAT3 CRHBP ABCB6 ACP3 MMD FCMR LMBRD1 HYAL2 TMEM9 VPS36 CHMP2B TRIM29 ABCD1 AGA RNF152 SNX1 TCIRG1 ATRAID ZNRF2 PLA2G10 TRPV3 OCA2 HEXB TMEM63B CHID1 ANXA2 AKR1B1 MYO5A PIP4K2A SLC9B2 AP5S1 SIDT2 SPHK2 RUBCN CTSS RILP SNX16 GPC3 UBA1 INSR ZNRF1 SLC48A1 VMA21 MCOLN2 PPT1 FLCN TINAG SYT7 SQSTM1 SVIP SPPL2A GUSB CTNS FUCA2 CYB561A3 RAB30 ATG16L1 CXCR2 IFITM3 UVRAG HPS4 DEPTOR STXBP2 SHKBP1 TM4SF19 ARSK SLC17A5 SLC38A7 RAB3A RNF167 TRIM17 NAGA ATP6V0D1 TMEM63C VPS11 TPP1 SLC2A13 IFNAR1 CLCN3 PSAP NOS1 SLC35F6 RPS6KC1 CST7 CTSH WWOX CYBRD1 SIDT1 SLC30A2 B2M VPS16 NPRL2 SLC39A14 AP1S3 CHMP3 TREML4 SRGN KIF5B MFSD12 RHEB TMEM192 AKR1B10 TMEM9B VPS18 IL4I1 VPS41 TMEM74 MITF IRGQ TMEM165 DPP7 VAMP8 VAMP7 MANBA TAB2 STX3 BLOC1S2 FNBP1 CD63 RAB14 CHMP2A LAPTM4B MLST8 SLC37A3 GZMA ACE RMC1 VPS13B SLC46A3 WDR81 RAMP3 KLC2 CHMP7 CPQ ARSB FNIP1 IRGM SCARB1 PRSS16 HCK OCLN VPS39 SEC13 MLC1 LAMP2 VOPP1 ABCD4 CLEC16A VPS4A WDR83 TM6SF1 CTSA UBE2A VPS26A RUFY4 M6PR SNX6 ANK2 MAPKAP1 NAGLU TMEM97 SRC PLBD1 STX17 EPDR1 PRSS57 SLCO2A1 SLC30A3 NKG7 CYB561 IFI30 SLC17A9 SPPL2C RNF183 MARCHF3 STX8 GGA3 TBC1D7 LAMP5 OSTM1 MYO7A SLC36A1 ASAH1 UNC13D ANKRD27 RAB9A GRIN2B ARSG RAB38 PPT2 SORT1 GZMB CHMP4C TINAGL1 RAB39B ANXA11 LAMP1 CREG1 AP1S1 TMEM45B AP1S2 BORCS6 ACP4 TMEM106B CLTA SAR1B MAP1LC3A PRDX6 MARCHF8 TMEM203 BRI3 SLC15A3 TMEM163 TM4SF5 TMEM150C SNX14 LGMN TLR7 RNF13 CAPN2 SLC31A2 CD74 NPRL3 ARRDC3 SLC30A4 MROH1 COL6A1 RRAGB FNIP2 NAPSA TFEB PCSK9 PLA2G5 NEU1 RRAGA MPEG1 HAP1 VPS13C BLOC1S1 HAS2 LDLR RRAGD PLA2G4E PRF1 PSAPL1 GLMP MEAK7 CTSL KIF2A GM2A LAPTM4A AP5M1 ATP6AP2 LRRC8E AP1B1 MARCHF1 ZC3HAV1 WDR48 WDR59 TPCN1 MAP1LC3B DTX3L GPR143 CTSG NCOA4 VTI1B EPG5 PLEKHF1 ARL8A AP5Z1 NPC1 CTSK CHMP1A WDR24 LAMTOR5 HPS6 FTH1 ACP2 RAB7B CHMP1B TPCN2 ATP10B PLD3 DNASE2B ANXA1 SLC39A8 ATP13A2 MARCHF9 KCNQ1 SLC36A4 WDR45B ACP5 TFE3 RB1CC1 EVA1A BORCS8 FFAR4 CLTC NPC2 ADAM8 ELAPOR1 VPS13A SLC11A2 CTSD CLNK NEU3 GBA1 NBR1 HSPA8 MREG SZT2 IFITM2 CAPN1 GNPTG DNM1L PCYOX1 SIAE RICTOR PRKCD CCZ1 ATXN3 APP CUBN LAMP3 IDS GLA CTSF PIP4P1 ATP6V1G1 MTOR VPS35 ITM2C MFSD1 CTSC HGS GGH KPTN MINAR2 RAB27A BACE1 RAP2A SNAPIN SLC7A5 GIMAP5 DNASE2 TMEM63A ENTPD4 ABCB9 RAB12 CHMP6 SPPL2B SEH1L GAA CD164 CD34 SESN2 CRYAB LIPA DEPDC5 GPR137B PLEKHM1 LAMTOR1 ADA MCOLN1 TECPR1 SOD1 FGFR3 TM9SF1 ABCA3 TRAF3IP3 ITFG2 CXCR4 SAR1A SLC49A4 MIOS CTSB GFAP CTSO KLHL22 CHIT1 SNAP23 DRAM2 VMA12 SLC38A9 RAB9B NSG1 RNASE6 GALC GNS TPSAB1 STING1 ABHD6 PLAAT1 LITAF PSEN1 PDE1C MAN2B2 CHMP4B DEFA4 PRMT1 BCL10 CALR TSC1 PGAP6 CLN3 RRAGC NCSTN HYAL3 LRRC8A TRIP10 HGSNAT SLC66A1 RUFY3 IDUA FYCO1 SFTPB HEXA NEU2 MPO VPS33B LITAFD CLCN7 ATP6V1A CTSW GABARAP PLAAT3 ABCA2 GPR137C ARL8B TMEM79 ZFYVE26 GLB1 FTL SCARB2 CD68 LRRK2 FUCA1 LAMTOR4 AP1M1 PRTN3 DRAM1 RPTOR TIPE2 HYAL4 GPR155 CHMP5 MARCHF2 SMPD1 CTBS HSP90AB1 TSPAN1 RAB10 SLC7A14 LRBA TMEM59 VPS33A VMA22 CLCN4 SLC2A6 TRIM23 TRPM2 MFSD8 ANXA6 BORCS7 BBC3 IL1B AP1G1 UNC93B1 TLR9 SYT11 ARSA CTSZ MCRS1 PLD4 GALNS BORCS5 SULT1C2 KCNK6 SLC11A1 SLC12A9 SLC26A11 LAMTOR2 RAB44 CDIP1 P2RX4 PRCP PDGFRB HPSE KXD1 KCMF1 RAB8A SLC3A2 SGSH LAPTM5 NPPA SPAG9 SLC29A3 FASLG ABCA5 TSC2 NSG2 MAN2B1 TMEM25 SLC15A4 DBNDD2 GPR137 NEU4 CLN5

Column: 41556_2025_1853_MOESM4_ESM.xlsx-Supplementary_Table_2-Unnamed_5
Genes (298): MINAR2 SEC13 RRAGD ABCA2 TMEM74 MYO7A SLC48A1 TRAF3IP3 AP5S1 SLC36A1 SLC7A5 RAB44 VPS13C IFITM3 ARL8B CHMP6 SLC12A9 FLCN SLC7A14 ATP6V1G1 GRN CTSD VPS16 RILP RPTOR BLOC1S2 PLA2G4E OCLN ENTPD4 MCOLN3 VTI1B SLC39A14 GIMAP5 SLC30A3 VOPP1 MCOLN2 AP1S2 TMEM79 CTNS TMEM165 SIDT2 MFSD1 VPS13A SLC26A11 SPAAR ITM2C HPS4 CD63 AP1S3 MCOLN1 VAMP7 MFSD12 ZNRF2 IRGM ATG16L1 VPS41 KICS2 EVA1A CUBN LAMTOR2 SLC66A1 SLC17A9 TMEM63C GLMP BRI3 ABCA3 UBA1 MPEG1 GPR143 TSC1 SPAG9 SLC30A2 SLC35F6 CHMP7 NKG7 BORCS8 HGSNAT TM4SF5 B2M CHMP1A MARCHF1 BORCS6 MMD RNF167 MIOS ITFG2 OSTM1 M6PR PLEKHM1 LAMTOR1 MTOR SLC37A3 IFITM2 TMEM63A VPS11 TMEM163 TMEM9 PLAAT3 SLC11A2 CLCN4 KXD1 STX17 TSPAN1 CLN5 DRAM2 VAMP8 MARCHF9 TREML4 PRMT1 RAB30 SAR1A LRRC8E TMEM203 STX8 GPR137 GPR137B WDR24 CCZ1 PLEKHM2 CLCN7 LMBRD1 TMBIM1 SEH1L TFEB ELAPOR1 ATP6AP2 VPS13B GAA KPTN DTX3L CHMP5 RRAGB ACP2 SNAPIN ARL8A DRAM1 LRRC8A TM6SF1 WDR81 TMEM63B MFSD8 BLOC1S1 ATXN3 PLD3 NPRL3 TMEM192 LAMTOR5 HSPA8 MEAK7 SESN2 FNIP2 CHMP4B RRAGA WDR59 ANXA6 CYB561 LAPTM4B CHMP2B CYB561A3 LAMTOR4 SLC17A5 SLC9B2 AP1M1 CYBRD1 CLCN3 ACP3 NPRL2 RRAGC SLC38A9 UBXN6 ABCD4 ATP13A2 ABHD6 LAMP2 GFAP ABCD1 VPS33B SYT11 SVIP STING1 CD164 NEU3 SCARB2 KCNK6 SLC31A2 AP1B1 SLC3A2 DEPDC5 MREG SLC49A4 SLC39A8 SAR1B ABCB6 CHMP4C NPC1 TPCN1 FFAR4 TBC1D7 SPHK2 ABCA5 ATP10B TSC2 TM4SF19 HPSE TMEM106B RAB12 CHMP2A MITF SLC46A3 PGAP6 LAMTOR3 TMEM45B TECPR1 TRPM2 SLC15A3 LITAFD FCMR ABCB9 SZT2 GPR137C LAPTM4A VPS18 SLC38A7 SPPL2C RHEB MAPKAP1 IFITM1 CD68 TM9SF1 SLC29A3 TFE3 HSP90AB1 SLC30A4 SPPL2B LAPTM5 PIP4P2 PSEN1 VPS39 CLEC16A ATP6V0D1 BORCS5 SLC15A4 KLC2 TMEM150C SLC2A6 ANXA2 STX7 RICTOR RAB39B ATRAID PIP4P1 LAMP5 SPNS1 P2RX4 SPPL2A MARCHF8 TMEM175 RNF13 CLN3 VPS33A NCSTN AP1S1 TMEM59 OCA2 GPR155 SYT7 SNX14 CHMP1B TASL SLC36A4 HPS6 RMC1 RNF183 MLST8 TPCN2 AP5M1 PPT1 SLC11A1 CDIP1 BORCS7 AP1G1 LITAF CHMP3 RNF152 LAMP3 TMEM9B GBA1 MROH1 MARCHF2 KIF5B LRBA NEU1 FNIP1 TAB2 TRIM23 LAMP1 DEPTOR SORT1

Column: 41556_2025_1853_MOESM4_ESM.xlsx-Supplementary_Table_2-Unnamed_6
Genes (138): EHMT2 AP4M1 RAB3GAP1 RAB3GAP2 RALB PIK3C3 RAB1A RAB33B RNF186 FEZ1 RAB23 EP300 ATG5 RAB43 RPTOR GABARAP ATG2A USP7 TBC1D12 PIP4K2A NSFL1C VMP1 RNF5 ULK2 ATG7 IRGQ STX17 PRKAA1 ATG13 ATG10 ARFIP2 RPS6KB1 AMBRA1 TRIM21 USP33 PSEN1 SH3GLB1 UBE3C FEZ2 UBXN2B SYK CHEK2 RBX1 SNX4 PIP4K2C MTM1 ULK1 ATG9B MAP1LC3B BAG3 EMC6 TRIM32 SCFD1 MOAP1 ATG4B DEPTOR STBD1 CUL1 UBQLN2 TRAF6 IRGM PINK1 CSNK1A1 ATG14 CTSD ATG4A STING1 LRBA ATG101 PHF23 TOM1 RUFY4 TMEM39A BECN1 BECN2 ATG4D BNIP3 LRRK2 SETD2 ZRANB1 MAP1LC3A IFT20 SMCR8 RRAGA AP5Z1 RRAGC ULK3 UBXN2A ATG2B EFNB1 SYNPO2 LRSAM1 ATG16L2 PIKFYVE GABARAPL2 MTMR3 MTOR ELAPOR1 RAB33A WDR45 TBC1D14 PIP4K2B LAMTOR1 RAB1B ATG9A IFT88 RHEB TCIRG1 EPHB2 WIPI2 ATG12 RAB19 MAPK3 GABARAPL1 ATM STX12 RETREG2 PACS2 EPM2A RETREG3 ATG3 SMURF1 ATG4C WDR45B RB1CC1 BTRC SEC22B TMEM41B WIPI1 SNX7 NUPR1 ATP2A2 MFN2 SNX30 RETREG1 ATG16L1 UBQLN1 SNX18

Column: 41556_2025_1853_MOESM4_ESM.xlsx-Supplementary_Table_2-Unnamed_7
Genes (337): AP5Z1 UBXN2B SNX14 RAB33A ATG2A NOD1 WDR81 NSFL1C EMC6 WDR24 TMEM41B NIPSNAP3B USP7 USP30 ZNRF2 SNX7 ATM LRBA RRAGC VPS4A TSPO ULK2 SREBF1 STAM MAPK3 LZTS1 SESN3 AMBRA1 SNX4 VPS4B STAM2 RUFY4 PHB2 WDR45B RALB VPS37C DCN GPSM1 RETREG3 CDK5RAP3 BECN2 SCFD1 TP53 ATG3 VPS25 PEX12 MUL1 DIAPH3 PIP4K2B ELP6 HMOX1 SIRT1 RETREG1 RNF41 TSC1 CSNK1A1 YOD1 WIPI1 UBXN2A IFT20 PAFAH1B2 CHMP4B TIMM23 OPTN TBC1D5 PEX2 UBE2A ATG14 STING1 SNX30 VDAC1 SNAPIN RRAGA TOMM7 MFSD8 UBA5 ZNRF1 SETD2 EIF2AK1 SQSTM1 EPM2A ZFYVE1 ZRANB1 SPATA33 HTT VTI1A VPS13C LAMTOR1 SPART SNX18 MAP1LC3B RAB1A TBC1D25 FEZ1 DEPTOR HUWE1 RAB19 TEX264 TRIM32 CHMP1B CHMP6 EI24 RAB2A RPTOR FBXO7 RPS6KB1 IKBKG PLEKHM1 AUP1 IFT88 WDFY3 VPS13D HK2 RAB23 SYNPO2 CHEK2 LRRK2 PPTC7 ATG9A PHF23 ATG9B VAMP8 EFNB1 SLC25A4 RNF31 RAB1B PEX10 DNAJC16 SEC22B SNAP29 IRGM SPG11 CHMP3 TRAF6 CHMP1A GNAI3 ELAVL1 SYK CSNK2A1 CALM2 STX12 EPHB2 TMEM74 ATG13 USP33 MAP1LC3A VPS16 WAC HSPB8 TLR2 VTI1B UBQLN4 MAP3K7 PLAA WIPI2 EP300 RAB12 CDC37 RUBCN PEX5 SPTLC2 ATG10 PIK3C3 PIK3C2B PIK3R4 MFN2 PJVK RETREG2 ABI2 GSK3A ARHGAP26 UFL1 DELE1 TECPR1 IL4 BCL2L13 OMA1 TCIRG1 FKBP8 ATG5 SMURF1 VPS39 HTRA2 VCP GAA RIPK2 DDRGK1 CHMP4C MTMR3 HIF1A ZDHHC19 ATP2A2 ZFYVE26 RNF5 BECN1 CLEC16A HDAC6 RNF186 PRKN CHMP7 EHMT2 FBXW7 PRKAA2 RIMOC1 ATG16L2 SESN1 OGT STBD1 PIP4K2A ARMC3 CUL1 TIGAR UFC1 TRIM13 CLN3 ADRB2 MYO5A CALCOCO2 ULK3 RAB3GAP1 NOD2 NIPSNAP2 RNF213 ATP6V0A1 SLC25A5 CTTN CHMP2B ELAPOR1 ATG7 LAMP2 LMX1B PDCD6IP FYCO1 TOM1 FUNDC1 ULK1 SCOC ATG2B PIM2 NUPR1 RAB3GAP2 GABARAPL2 AFG2B PIK3C2A WDR45 SNF8 RAB33B KDR GABARAP SMCR8 RAB43 RHEB VMP1 RAB2B ATP5IF1 PLEKHM2 STUB1 MOAP1 IRGQ GBA1 RUBCNL PIP4K2C UBE3C LGALS8 UBQLN2 MTM1 RBX1 BNIP3L BTRC LYPLA1 CHMP2A ATG4D KAT5 EPG5 TBC1D12 SESN2 LIX1L CALM3 ARL8B RB1CC1 EIF2S1 LARP1 SPTLC1 TRIM21 PINK1 VPS33A PIKFYVE GABARAPL1 PARL AP4M1 FEZ2 NBR1 NIPSNAP1 TBC1D14 ATG4A MTOR NRBP2 ACBD5 PSEN1 NPC1 ATG16L1 USP36 ATG4C VPS37B UBXN6 CERS1 PACS2 ARFIP2 MCOLN1 ATG4B TBK1 HDAC10 SH3GLB1 UFM1 CTSD LRSAM1 ATP13A2 CHMP5 ADCY10 CALM1 ATG101 PRKAA1 TMEM39A ILRUN LIX1 FBXL4 BAG3 UBQLN1 UVRAG POLDIP2 BNIP3 DNM1L VPS41 TSC2 QSOX1 STX17 ATG12

Column: 41556_2025_1853_MOESM4_ESM.xlsx-Supplementary_Table_2-Unnamed_8
Genes (546): CISD1 EIF2AK1 ADRA1A FUNDC2 IL3 DAP PYCARD QSOX1 MCL1 RRAGA EMC6 GOLGA2 TBC1D12 BCL2L11 DRAM2 WDR81 AMBRA1 UBE3C PIK3CB AFG2B GPR137B MAPK8 USP13 RNF152 PMP22 DNM1L WIPI2 BCL2L13 STAM2 GBA1 HSPB8 SNAP29 MTM1 CHMP4B CAPN10 TREM2 STX12 PRKN SPATA33 CLEC16A CALM3 MTDH PLK2 TRIM32 S100A8 TOMM7 OPTN KEAP1 ANXA7 TLR2 CDKN2A CTSD DCN SCFD1 HTRA2 TRIM27 GPR137 IKBKG GSK3A SPG11 SPTLC1 ZC3H12A EIF4G1 SPATA18 BMF PRKD1 PLEKHF1 ENDOG RIMOC1 TBC1D5 SIRT2 VPS4A TRAPPC4 FOXK1 RAB3GAP2 ZMPSTE24 RAB37 VPS18 TSC2 TNFAIP3 RUBCNL PIKFYVE GATA4 AGER RAB2B SQSTM1 LYN RAB2A SLC7A5 FBXL4 ABI2 GABARAPL2 NIPSNAP1 TSC1 WDR47 TIGAR GFAP PIP4K2C ELAVL1 WAC SBF2 BAG3 ATG4C NOD1 TSPO ORMDL3 RMC1 CALM2 RRAGC VTI1A VCP PIK3R2 PLK3 PHB2 SESN2 KAT8 UBA5 CHMP1A RBX1 MAPK3 STK11 ATG7 AP4M1 KAT5 TFEB RAB12 TEX264 UVRAG FOXK2 PAFAH1B2 SNF8 RAB19 ARHGAP26 TIMM23 UBXN6 FOXO3 SPART CHMP7 ADCY10 FNBP1L VPS37B ERCC4 HMGB1 WIPI1 ZNF418 ARSA BECN1 BNIP3L MTMR3 LGALS8 UFL1 XPA KCMF1 EIF4G2 FUNDC1 RASIP1 RAB33A HIF1A CDC37 UBQLN1 SNX30 VPS13C ATG16L2 MEFV DRD2 EP300 HUWE1 WDR45B EFNB1 VPS13A FEZ1 PIK3R4 TRIM5 FBXW7 CERS1 SYNPO2 VPS25 CHMP1B SMURF1 SPTLC2 DEPDC5 EPG5 VPS11 MLST8 GABARAPL1 ZFYVE26 CHMP2B IL10RA CRYBA1 MUL1 ATP13A2 USP30 SRPX EIF2S1 IFNG ULK1 USP7 TRIM13 RNF185 CLN3 RAB33B MCOLN1 VPS13D DRAM1 TMEM150B NUPR1 GPSM1 MAPK15 WASHC1 TBC1D14 ARMC3 NAMPT LEP IRGM VPS37C PSEN1 GRAMD1A PLAA LEPR UFM1 ELP6 CSNK2A1 ATG3 VHL AP5Z1 IRF8 LAMP2 LRBA SLC25A5 DAPL1 SIRT1 IL4 FEZ2 TCIRG1 SCARB2 USP33 UBQLN2 HMGA1 ILRUN CLTC STUB1 EHMT2 ABL1 RIPK2 SREBF1 TBC1D25 TRIM65 PHF23 TBC1D17 ATG10 UBR4 SH3BP4 RUBCN TMEM59 CAMKK2 SNX7 STBD1 GOPC DNM2 PARK7 VPS16 KDR RNF41 CHMP3 CTSA RNF166 TRIM17 ATE1 TLR9 PIP4K2A CHUK TMEM39A WDFY3 CASP1 HSPA8 PIK3C3 WDR41 STK38L WDR45 DDRGK1 IFT20 UBQLN4 IL10 LMX1B RAB43 EPM2A GUSB ATG4A STAM CSNK1A1 CLU NIPSNAP2 ZRANB1 ZNRF2 TPCN1 RAB23 RAB1A FN1 CALM1 RAB8A HERC1 HMOX1 ITGA5 BCL2 DEPP1 ATG14 MTCL2 KLHL22 INHBA VPS51 MAP2K1 RNF213 EVA1A GAA ATP2A2 CHMP5 TMEM208 TRAF6 ATG2A MTCL1 NRBF2 ATM CPTP LRRK2 RETREG3 PARL BMAL1 MAP3K7 PINK1 VMP1 DIAPH3 DDIT3 PLEKHM2 NAGLU ACVR2A RALB BECN2 ATP5IF1 STING1 AUP1 ATG12 DELE1 TRIM21 ATG9B UBE2A BNIP3 BOK ULK3 UFC1 ZKSCAN3 WNK1 ATG4D PEX12 RAB1B DAPK1 GSK3B SNRNP70 MAP1LC3A LZTS1 VDAC1 WDFY4 DNAJC16 SLC35D3 VTI1B RPS6KB1 ZDHHC19 FBXL2 DEPTOR SMO ATG13 SNAPIN ATF6 TGFBRAP1 RPTOR SLC25A4 CALCOCO2 PEX5 LRPPRC CCNY SNX14 PJVK VPS4B HK2 GIMAP6 SMCR8 UMOD IKBKB GNAI3 SYK SNCA UBXN2A SNX4 ATG9A SCOC TRIM23 SNX18 FBXO7 MAP1LC3B ATG101 SEC22B CDK16 BCAS3 CHEK2 HDAC10 MFSD8 ELAPOR1 CREG1 MFN2 ARFIP2 RB1CC1 RNF5 TPCN2 IFNB1 SESN3 VPS33A EPHB2 CDK5RAP3 DRD3 TRIB3 ERFE ATG16L1 PEX2 ULK2 COL6A1 NLRP6 PIP4K2B FLCN STAT3 LAMP3 RETREG1 ATG5 ZDHHC12 STX17 RAB39B ACBD5 TICAM1 ARL8B DCAF12 BID SH3GLB1 RAB3GAP1 MYO5A RETREG2 LYPLA1 CHMP6 RNF31 TOM1 TMEM74 PACS2 SESN1 CISD2 TP53 RPGR ADRB2 S100A9 PIK3C2B OGT NPC1 RAB24 BTRC SLC25A46 XBP1 MTMR9 SVIP FKBP8 USP20 LARP1 CUL1 PDCD6IP NSFL1C YOD1 AKT1 HTT ATG4B VAMP8 PRKAA1 IFT88 PRKAA2 POLDIP2 NHLRC1 HAP1 UBXN2B PLEKHM1 LIX1 CD84 NPRL2 ITGB1 MTOR NRBP2 ITGB4 RRAGD MID2 MOAP1 NPRL3 PIK3C2A WDR24 TBK1 RNF186 TRIM8 SYT11 VPS41 RHEB TECPR1 CHMP2A NIPSNAP3B PEX10 ATP6V0A1 LRSAM1 NBR1 DHRSX ROCK1 OMA1 ZFYVE1 PIM2 IRGQ VPS39 TOLLIP TMEM41B USP36 TMBIM6 RRAGB FOXO1 LIX1L PTK2 RUFY4 MTCL3 ZNRF1 KDM4A GABARAP ATG2B FYCO1 ACER2 CHMP4C HDAC6 NOD2 LAMTOR1 PTPN22 EI24 WDR6 PPTC7 CTTN SETD2 ARSB TM9SF1 MAPT USP10

Column: 41556_2025_1853_MOESM4_ESM.xlsx-Supplementary_Table_2-Unnamed_9
Genes (113): SQSTM1 HAP1 RUBCNL OSBPL7 TICAM1 GABARAPL2 PIP4K2A AMBRA1 IRGM LRRK2 PRKD1 RAB2A PIP4K2C FTH1 TBC1D17 HTT RPN2 MCOLN3 ATG9A VPS16 PIK3R4 ATG14 RAB30 RB1CC1 UBQLN1 GRAMD1A WDR81 CHMP7 VMP1 ZFYVE1 TMEM74 CHMP4C PIP4K2B TMEM150B NRBF2 TM9SF1 UVRAG HSPA8 MAP1LC3B OPTN ATG12 ATG16L2 ATG16L1 CHMP1A RAB39B ULK1 ENTPD4 BECN1 WIPI2 DAPK2 STX17 IRGQ VTI1A MAPK15 STING1 ATG13 PEG3 FYCO1 TBC1D5 WIPI1 GABARAP VPS33A TMEM230 VPS11 CHMP2A RAB2B MEFV RAB23 TRIM21 ATP13A2 AUP1 SH3GLB1 ATG4B FTL TAX1BP1 ULK2 TECPR1 LAMP1 CHMP4B RAB12 TBC1D14 CLN3 UBQLN2 TBC1D12 CHMP3 CHMP5 JMY MAP1LC3A TRIM32 ATP6AP2 WASHC1 NCOA4 CHMP1B VPS18 WDFY3 CHMP6 UBQLN4 CHMP2B SNAP29 SRPX LAMP2 CALCOCO2 GABARAPL1 ATG9B PIK3C3 ATG5 ULK3 RAB3GAP2 NBR1 TEX264 RUFY4 TBC1D25 RAB24

Column: 41556_2025_1853_MOESM4_ESM.xlsx-Supplementary_Table_2-Unnamed_10
Genes (107): HEXA RRAGC ZFYVE26 ARSG VMA22 SRPX TMEM63A CLN5 CLN6 FNIP1 CLVS2 ATP6AP2 OCA2 CUL1 SPNS1 CHMP4B VPS33A TMEM175 VPS18 HOOK1 ARF1 LAMP1 VMA12 TFE3 TASL ABCA1 AKTIP HSPA8 PIKFYVE RAB14 PI4KB MCOLN1 RAB34 HEXB CLVS1 LAMTOR1 IDUA NAGLU MFSD8 VMA21 TPP1 TMEM106B GNPTAB TREX1 ACP2 LAPTM5 CORO1A CHMP7 ARL8B GAA PPP3CB HPS4 FLCN CHMP4C TMEM9 GBA1 SNAPIN ATP6V0C SPG11 TPCN2 MBTPS1 P2RX7 TFEB RUFY4 HOOK3 AP5Z1 RAB20 LAMP2 CHMP2A HSD17B1 SYT7 GUSB ZKSCAN3 PPT1 LYSET TMEM165 CHMP1A BECN1 FHIP1B PRKAA1 IRGM CHMP6 CLN8 CHMP1B CHMP5 PLA2G5 LRRK2 CREG1 HPS1 GRN BTRC CHMP3 CHMP2B WASHC5 LYST RAB7B MYO7A MTOR LAPTM4B CLN3 AP3B1 YWHAZ ATP10B SLC45A2 HOOK2 LIPA RBX1

Column: 41556_2025_1853_MOESM5_ESM.xlsx-Extended_Data_Fig_4-Extended_Data_Fig_4b
Genes (104): CTSF ISCU DCXR TGFB1 WWP1 STEAP3 FAS PPP1R15A HMOX1 SAT1 RAP2B PROCR BAIAP2 BLCAP PRMT2 TAX1BP3 TRAFD1 WRAP73 TAP1 CDKN1A CCND2 IER3 ZMAT3 CD82 LDHB ATF3 AEN PIDD1 DGKA SLC19A2 PLXNB2 ITGB4 IP6K2 PDGFA CTSD RHBDF2 SPHK1 TSC22D1 RPS27L ST14 DDIT3 HRAS XPC EPHA2 BTG2 PERP TPD52L1 SDC1 ACVR1B TRAF4 EI24 ERCC5 CD81 GM2A MDM2 VWA5A RALGDS GADD45A FOXO3 BAX APAF1 CDH13 STOM IFI30 MKNK2 MAPKAPK3 HBEGF PTPN14 JUN CCNG1 TCN2 NINJ1 PLK2 OSGIN1 SERPINB5 ABHD4 RAB40C F2R PITPNC1 TOB1 TXNIP RXRA EPHX1 APP ZFP36L1 EPS8L2 NOTCH1 LIF FDXR NUPR1 TM7SF3 MXD4 AK1 DEF6 SLC3A2 ABCC5 VAMP8 PHLDA3 FUCA1 PMM1 TM4SF1 DDIT4 IL1A IER5

Column: 41556_2025_1853_MOESM5_ESM.xlsx-Extended_Data_Fig_5-Extended_Data_Fig_5b
Genes (132): PRDM1 RARA ELF1 PRDM9 STAT1 TF TCF4 FOSL1 SREBF1 NPAS2 ZBTB33 SRF GABPA CUX1 E2F7 CTCF HOXA1 AR STAT6 TEAD3 NKRF MYNN PRDM10 VDR ZBTB18 NFIL3 NR2F1 KLF10 PAX6 TCF3 ZKSCAN1 FOXM1 E2F1 FOXP1 E2F3 E2F4 NR3C1 NR4A1 RUNX2 RFX3 PLAGL1 MITF NR1H3 EPAS1 ETS1 PBX1 KLF3 ZSCAN22 SPDEF GLI3 MNT BHLHA15 NRF1 TFAP2A E2F6 TCF7L2 FOXA1 HSF1 HINFP GATA3 ZFX TFCP2L1 TCF12 CLOCK KLF1 MYBL2 KLF14 ELF3 NR1D1 HIC1 HOXA2 FOXK1 SF1 ETV4 FOSL2 CREB5 SMAD2 EHF BATF STAT4 NF1 RUNX1 DDIT3 MYBL1 ZBTB12 NR1H4 TEAD1 RBPJ DLX1 USF1 NFE2L2 EP300 CDX4 ERAL1 PRDM15 HEBP1 ONECUT1 TEAD4 ZBTB7A FOXK2 IRF1 ZEB1 CEBPB DMRT1 IRF3 RXRA NFATC1 ZEB2 NR2C2 PBX2 LHX9 ZFP3 ETV1 YY1 TBP RELA ONECUT2 IRF2 NFE2 TFE3 IRF4 CEBPA POU3F1 GRHL2 REST KLF5 GLIS3 DLX2 NR1H2 KLF6 TEAD2 RXRB
